Paper: PMC6115496
Gene lists read by software from the paper's tables and supplementary files (Rummagene). Names were converted to human gene symbols, whatever the organism studied; row order is not kept.

Column: Table_4.XLS-8h-Molecules
Caption: Supplementary Table **S4**  Most statistically significant pathways in gene expression analysis in mouse liver  Click here for additional data file
Genes (16): ADA ALG5 CAT CFH DNAJC11 EIF2AK3 HMOX2 MAVS NLRP12 PALS1 RPL5 SOCS6 STRBP TP53INP1 VPS37C WBP11
